Paper: PMC2628677 (part 3 of 5)
Gene lists read by software from the paper's tables and supplementary files (Rummagene). Names were converted to human gene symbols, whatever the organism studied; row order is not kept.

Column: 1755-8794-2-1-S1.xls-HapMap_250kb-HUGO
Genes (1712): RDH10, ACTA2, VAC14, THOC6, PPP3R1, KIF12, PITPNB, MRPL42, RINT1, SNX2, CCDC8, DOCK10, KREMEN2, TBC1D14, SIGLEC6, TIMM10B, YEATS4, GAREM1, PSEN1, SLX9, CREB3L4, FMNL2, BTNL9, TMEM80, SNAP29, CENPK, ABHD4, MEAK7, KIRREL3, GPBP1L1, ZNF324B, ADCK1, USP5, SF3A1, NMRK1, MYRFL, MGMT, INSIG1, MDGA1, COG4, ALKBH5, IL26, TAPBPL, RHOH, BTN3A3, RCN3, WDR18, B4GALNT3, USP20, PNN, ASTN1, METTL27, GRK5, ANAPC13, OPA1, MCOLN2, NEIL2, AZIN1, UBE2I, UNC13B, AMDHD1, SPACA1, CHPT1, HDLBP, P2RX4, JAM2, VAMP1, CEACAM21, TGM5, TTC23, TSPAN14, PSMD3, ZNF324, AHSP, ATP6V1E2, ZNF593, CCDC18, TXN2, ARNT, RARB, STARD10, SPG7, ZKSCAN2, TRIM63, EIF4A3, ANKFN1, TNFRSF25, DUSP15, GJC1, PCP2, TMEM8B, DMAC2L, SUSD1, REG3A, SULF2, MFSD12, NAAA, ADH6, WDR35, NUTM2A, VPS28, NTPCR, NCOA1, ZNF695, RIOK2, BTN3A2, ZFYVE19, GNAS, REEP5, SPTLC2, PAPSS2, C19orf18, DDX51, TDRD9, MMAB, BMP8B, ZFR2, ZNF407, CD47, HAUS5, ST7L, DGKQ, GPLD1, PSMD1, HSPA1L, CPNE1, ILF2, NAGPA, TLR2, SSPN, GIMAP8, BLK, IRAK1BP1, NRXN3, ULK3, GM2A, ADGRE2, RNF7, SERPINB10, NELFCD, PAX8, OLFML1, COL4A4, UBA7, ZNF213, ENDOG, UBTF, HLA-DMA, BLOC1S2, COMT, RALB, CABYR, SPRYD4, SLC35A1, FKBP9, CEP170, SLC27A5, EIF4A2, EMP3, MAP3K2, MEGF9, SLC25A25, SFSWAP, RUSC2, MTNAP1, DYRK2, MRPS21, GTPBP3, NVL, OXCT2, MNMIP1, BMP3, PKD1L2, CDHR5, APIP, LARP6, ZC2HC1A, TMBIM1, PCYT1A, EHD4, ADGRG3, FGD2, RMC1, TSPAN1, EPHB2, CCDC126, B3GALNT2, NDN, SLC35G2, WDFY4, SIGLEC5, NXT1, ABCF1, MANEAL, HSF2BP, RAB14, TMED6, ZNF28, SPATA9, CENPL, ZFHX4, RPRD1B, KCNK17, EIF3C, NHERF1, PROCR, CASP9, HPGD, KCNG4, MRPS9, TRIM5, FOSL2, ERGIC1, COMMD6, ZCRB1, PTPN3, LARP1B, TYW2, NUDT13, ZBTB1, MIX23, RPRD2, TBC1D8, POFUT3, NFASC, GPR37, SMPD2, GARIN6, ZNF84, TNPO3, RAB40B, RPS6KB2, JAK1, CPNE8, RPP40, WNK1, GPRC5B, ITPA, AIF1L, NEDD9, SMARCE1, SPSB2, CDH26, AQP6, DNAJC15, C11orf21, XRRA1, DPH3, MYO1E, ANGPT2, ABRAXAS2, NT5E, XRCC1, RELN, FBXW8, VPS13D, NDUFV3, ZNHIT3, CLCA2, ANO7, MRM2, COX11, CSNK2A1, PPWD1, PIGP, POMZP3, CEP164, ERMAP, BRWD1, TK2, ZSWIM4, NDUFA7, RPL14, TLR10, KDM1B, KCNK3, NIPAL2, HIBADH, FABP7, NRP2, DHDH, SPX, NSUN4, SNX7, EED, SERPINA5, GCSH, TIE1, CTSS, MCM3AP, MRPL27, ZNF25, TBC1D7, IGFL1, ZNF791, HLA-C, SRSF3, ATG16L1, POU5F1B, TBC1D4, ABRACL, RRP12, IFI27L1, AXIN1, ST8SIA5, TIMM10, MEAF6, IL2RA, AP1S1, CHURC1, ACTR2, RNF19B, CACNG3, CACNA1I, DNAJB14, BACH2, TPH1, LRRC1, VAV3, IL11, DDAH2, TSG101, DGKE, NHLH2, ABCC4, INPP1, LDLRAD1, TNS3, CLNS1A, DAPK1, CADPS, WDR7, CTSK, NHERF4, SPAG7, NLRP2, COA1, SERPINB9, MPHOSPH6, TUBB2A, ZNF79, STOX1, ARFGAP3, UNC5B, TAS1R1, TREM1, P4HA2, ELP5, NQO2, STAT6, TBC1D1, FCRLA, MYBPC1, TTLL12, RAD18, PLEKHO1, PPP1R3B, SEC22C, PYM1, OSCP1, ZNF85, ILF3, HLA-DQB2, FOXF2, SFI1, HP1BP3, SYNGAP1, LARGE2, ZNHIT6, TIMP3, CCNDBP1, OCIAD2, SLC12A7, MAGI1, SCMH1, SQSTM1, APOBEC2, WDR73, ACTR1A, TTC28, DPYSL4, RPS12, MRPL54, EPDR1, RC3H1, PEX7, GAS7, NALCN, MRPL30, CKAP4, F7, IGF1R, SGCZ, SYCP1, POLR1H, HDAC10, SMIM19, GPR39, MEF2D, PACSIN2, NFATC1, KCNJ14, AMFR, TRMT13, PIP5K1C, ZNF384, RPS16, MED29, MORN3, JSRP1, BNIPL, SERPINB1, DENND1A, VPS13A, MGP, CTSW, AQP2, KAT6A, MAPK9, MFSD2A, PEBP1, FLCN, RAB1A, MUSTN1, SERPINA9, TNS2, KCNC4, TLN1, CFAP91, UBE2Q1, OR6S1, YWHAZ, HHLA2, TIPRL, VWA5A, EPB41, TRPC4AP, MRPL32, RANBP2, COL15A1, ADAM21, PFN4, MMACHC, FBXO43, RBBP5, LRRC23, CD69, B4GALT1, S100A13, ASB6, FABP6, NEO1, ZNF605, IL6, IFNAR2, GSTT1, TMEM200A, RBM33, KLF7, RPP21, ZSWIM1, ZFYVE21, CCDC107, RRAGA, SLC25A26, GTF2H4, FAM234B, SPON2, RAD17, ST6GALNAC4, GNMT, TNFRSF13C, TRA2B, DPP6, MCAT, CHST11, ATP6V0E2, PIK3R1, RAPGEF1, VAMP4, ENOSF1, NME4, SPMIP6, ARMC12, SF1, PLEKHA8, TNNT2, KDM4C, FBXO36, ORAI1, SSBP4, NTAQ1, POC1B, LTB4R2, SLC37A1, LARS2, KCNQ2, CRYZ, ZBTB38, SH3GLB2, CZIB, RIMS2, ZNF292, C9orf78, C1orf115, PDZRN3, PLA2G2E, NME6, SH2D5, FFAR1, PLA2G4C, ZNF502, DXO, CD79B, ZNF618, DIPK1C, CLIC6, ZNF215, GBP1, CAPZA3, ADAM15, ZNF45, CRTC2, GNG2, SURF6, RARRES2, CDC42BPA, FGFR2, ING1, PSORS1C1, PVALB, PXDN, TSPAN4, CILK1, PRDM12, PPP2R3C, DHX38, RNF10, STK32C, CNN2, CILP, CD109, RBM27, HEBP2, PXYLP1, ASCC1, DLL1, MAP2K2, GAMT, KANK3, PEX11A, CELF2, ATF7IP2, ACOT4, PSMG1, SLC7A7, ZRANB1, ENAH, HNF1B, EXTL2, LAPTM4B, KLHDC4, PTPA, TIMP2, MRPS14, TCF15, ENTPD1, NLRC4, TMCC3, PAM, FAAP24, ADRB2, NSUN6, ICA1, KLF11, NAPG, EEF1AKMT3, EFHB, RAPGEFL1, ASRGL1, MEGF11, CCT8, HMGA1, FOXA1, RPS9, BPIFB2, NAGA, RPL8, CD151, HLA-DOB, FEZ2, TMEM156, PANK2, SLFN12, RILP, UBL3, ATP6V0E1, TPCN1, NIPA2, GCK, IBA57, ZMYM5, SLC39A14, ACOX3, PAX6, TIRAP, AFF1, SRSF4, PHC2, SUPT4H1, SH3YL1, BICRA, ORMDL1, AP3M2, HLA-DRB5, CST2, MDM4, ECHDC3, SLC1A4, ZNF580, STK25, GLTP, TMC6, BPGM, SNTB2, CAPZA1, OTUD7A, OTUD6B, SLK, COQ5, NF2, HLA-F, ADAMTS15, ARHGAP45, PLTP, SYMPK, AGL, OAZ3, CCDC17, ARSB, B3GALNT1, ROR2, SFT2D1, AKAP1, UGGT1, TCP11L1, PRPF6, TTC24, TMC8, CCR8, PKNOX2, THSD4, VIPR1, PCYOX1L, NPAS3, AKT2, ZNF510, IQCK, MOCOS, NXPE1, CARD8, PARD3B, SLC44A5, UROS, CCT6B, LHFPL6, LURAP1L, APOBEC3D, FAM81B, TARS3, SLC35G1, HAPSTR1, CSDE1, LY86, PTER, ANG, PUS7L, COPS8, EIF2B2, PPP4R4, CYB5D2, DCLRE1B, MYH1, C6orf47, BLNK, CENPQ, GMEB2, CPSF1, SIRPB1, TRIM35, H4C12, AQP11, CHMP4C, ADORA3, CCDC32, IRGC, TAF11, WDR17, FAAH, UGDH, ADCY9, NCF4, ZNF211, IKZF1, SLC2A8, CTSH, CLEC4A, RALBP1, ANXA7, CXXC1, PCSK2, PLCB2, DST, HIRA, SERPINA1, COL16A1, GATA3, NSUN2, GPATCH3, POMP, CRBN, FAM194C, LRP3, TMOD1, SSR3, ZFP14, BPTF, AHI1, VWA2, SCAF8, LCE1E, KIFC2, ENTPD4, EPAS1, DGUOK, FOXA3, GPR35, THAP5, POPDC2, GSTM1, MOB1B, KRT81, KDELR2, ZNF266, MTUS1, CEP89, GHRL, C1QTNF6, CAB39, STYXL1, PRDM2, NPM1, CD300E, C1QTNF4, DDX27, DIDO1, SHCBP1L, TGFBRAP1, RNF167, CMTM1, IREB2, CLDND1, SUMF2, HLA-DOA, NDUFS5, INMT, CYP4F2, CLEC2B, SNX16, MRPL36, TIMM22, ATF5, ABHD11, GLIPR1L1, ACSS2, SASH1, BIRC7, F2RL3, DYNC2I1, GAA, PBX4, LRRC8B, SPINT2, ANO5, C3, KIAA1217, NPW, DCTD, CDC123, SLC71A2, GSDMD, ANKDD1A, TAMM41, OLA1, IFT54, ADAT2, HOXA13, ABTB2, LTBR, CHI3L2, FSCB, BCL2L13, URB2, PSTK, MRPL14, EIF2AK1, IRS2, CEND1, HLCS, TRPT1, ATP13A1, SAMD12, ZNF365, ZMYND12, NDUFAF1, AP1AR, USP6NL, LLGL2, MFAP3L, TRAPPC4, TULP2, KCTD7, ERAL1, CDCP1, SLC2A7, LILRB4, LZIC, MAEA, TBC1D15, PNMA1, CNR2, GCLM, AKAP10, KRT38, GGCX, MTG2, PPFIBP2, GLMP, PEX5, ANXA5, TEAD2, PDE1B, ARHGEF10, DELE1, ALG6, RGS12, LCMT1, DIP2B, XRCC3, SYNGR3, WASHC4, SYT2, MICA, PPP1R26, AKNA, SERAC1, C20orf204, POLR3G, MCF2L2, DRC8, CRYBB3, CDH23, IGFLR1, HDAC4, ATP5MK, ZNF37A, FKBP5, SIX3, SERTAD2, RCSD1, RING1, LILRB3, TBKBP1, MED17, ACTMAP, AIPL1, HCLS1, MAS1L, CAV2, SLC22A5, DUSP18, VSIR, EIPR1, MTHFS, PLPP1, IFT74, TUBB6, MAP2K1, SLC25A29, PLAAT3, GNA12, TMEM44, ANKRD36, PIP4P1, TRIM4, FAM209A, NPEPL1, CRNKL1, HNRNPH1, SLPI, ABHD12, INTS11, ELOVL5, CGAS, RCL1, CYB5R3, ARHGAP8, CDK2AP1, OXER1, UBE3B, HSD17B8, PEX6, FANCM, KIAA0040, CIITA, CORO2A, PITPNC1, PCDHGC5, IRF5, FNDC3B, PPP1R1C, ZBTB20, UBE2L3, LMF1, PRKRA, MXRA7, LGALS9, INO80C, KDM3B, MYH4, FZD6, TYROBP, ORC2, SDF2, MAN1A2, FTSJ3, KRT23, TTC9, GIPR, PIP4K2A, PTPRD, NR2F6, ATP9B, PCSK4, GTPBP4, MTARC2, ZNF283, DPH2, ARHGEF19, ZNF44, POLE4, IMMT, SCAMP3, IL21R, SRGAP1, SYNGR1, HAS2, NXPE3, ABCA12, IL20RB, FOXJ1, CUTA, KTN1, TCF19, NAPRT, TAP2, IL16, DTWD2, WFDC3, CAT, CENPM, HASPIN, COLEC10, ILRUN, KIAA1958, IQCE, IQSEC1, RDM1, SULT2A1, SFXN2, PGLYRP2, ZNG1A, HCFC1R1, KLHL9, NT5C3B, TDRD7, FBXO44, SERPINB8, NT5DC2, DDIT4L, ZNF587, ARK2N, ALDH8A1, GMCL1, EMILIN3, TRIM47, NSL1, DNASE1L3, HSD17B12, MB21D2, LRRC28, IL10RB, ZSWIM6, SH3TC1, SVBP, OSBPL8, SEC31A, NETO1, ACTL6A, ZNF438, ZSCAN29, BTBD3, RNF19A, RPL37, SMYD4, PRIMPOL, STIM2, ABCA6, TRPM7, ALK, PYROXD2, PBX2, TSPAN32, PRKCB, CHTOP, NAGK, FDX1, NFYC, GEMIN4, LRBA, ELAVL2, ASPM, IGSF22, PLIN2, RMP64, SPATS1, ART1, IL19, NEBL, MTFR1, ZFP28, SHMT1, GDAP1, RNPEP, OXT, TXNDC5, TESPA1, HACD4, KIR3DL1, CAMKK2, GUF1, ECE2, CRLS1, APC, ZNF160, ENC1, CTSD, GFM1, ZNF784, NDUFA3, BBS2, C4orf33, AP4M1, CCDC86, PLA2G4D, WBP1L, PDCD4, ADAMTS5, MTARC1, TM7SF3, CACUL1, GLIS3, LRRC61, SBDS, PICK1, PTPDC1, RBMS2, NBL1, ERCC2, PMFBP1, SGPP2, OTUD3, ZNF586, FSD1, KGD4, UBA52, SLC13A1, RPL13, EBPL, KRTAP3-2, AKAP13, HADHA, PLXDC1, NR2F2, QRSL1, RCHY1, PDAP1, CLIC4, ZNF493, RHOQ, PLXNA1, CTNNA2, AKAP7, CHORDC1, FCGR2A, XKR6, C9orf57, LRRC45, HDDC2, SIK2, RNF166, CPA4, HPCAL1, KLRC4, HLA-DQA2, RXRA, RPS27L, CMPK1, SAMD10, CSNK2B, TPCN2, PACS1, WBP2NL, MRPL34, PEX14, NKTR, KRT86, RUNX3, COL4A3, ARFIP1, PPDPF, IFT38, ZFAND2A, PELO, STARD13, C21orf91, UBE2G1, KIR3DL2, PRLR, NAT2, LRRC14, GNRHR, CDK3, GYPE, KLRG1, PTPN2, NOL6, FDPS, BEND6, SEMA5B, GUSB, C17orf75, GATAD1, GRHL3, IFIT5, MLH3, A1BG, B4GALT2, SLC25A16, RPLP2, GSTA4, SUPT3H, SBNO2, TFEB, PNPLA3, COX17, ZNF83, ARSA, MYOM2, C4A, SCGB3A1, HFE, SZRD1, FARP2, CCHCR1, TST, LRRIQ3, MRPL28, PARS2, ABCA1, SERTAD3, C19orf47, TTC19, TRIM13, HLA-DQA1, CLSTN2, TBCA, ZBTB14, MYBPC2, TMEM230, ARID5B, CDH18, PPIL3, UGT2A1, HSF5, MYH11, CA13, ARHGEF3, CNOT1, ARFIP2, SMAD2, C9orf43, CACNA1S, PFKP, GRPEL1, FLYWCH1, AP3S2, PRICKLE1, SEMA4D, PTPN7, PROKR2, SLC26A8, CCDC88B, RESF1, VPS50, PGS1, DEFA4, CHIA, ITGB2, SCLY, ZNF787, POLR3F, RAD51, CCDC34, ADI1, PHACTR1, COLEC12, ZNF155, USP36, NR1D2, PIGF, UQCRH, TTYH2, PLGRKT, RBCK1, RNPEPL1, TRAPPC2L, PGCKA1, EIF2S1, DENND3, NEK6, RRM2, UMPS, PM20D2, CDC42BPB, CIPC, OSBPL10, REXO1, UBE2G2, VKORC1, VPS11, AMPH, MTHFSD, DDX52, CELF4, RHBDD1, ELAC2, SMU1, CTNS, MYORG, SAMSN1, DHX32, ARL4C, LDHC, RBM6, ASF1A, UBE2H, SUN5, RAD51B, FBXL7, ZNF436, SYDE1, SNX11, FZD1, SEC16B, CIB1, NFYA, RXRG, PAQR4, CACNG2, BFSP2, RGS16, BAK1, GTF3C5, HNRNPL, POU6F1, RSPH1, PDGFB, RAB15, CDKN1A, COMMD2, APTX, RFX7, SOCS4, HYCC1, WDR70, OGFRL1, LRRC37B, ZNF551, PATJ, NIPAL3, SSTR2, UTS2, XKR9, CCNB1IP1, MTFR1L, KRTAP1-5, MAP3K8, ZNF550, PGAP6, SMG7, POLL, TLR1, MSLN, NSMCE2, DCLK2, RASSF2, SP4, ZNF230, MICB, ORMDL3, SRGAP3, PPP1R13L, CYP2F1, ENTPD5, CCS, TLCD4, MKI67, SCFD2, NEXN, JADE2, CSTB, LMX1B, CLDN15, RNASE6, DCTN5, EEF1D, USP12, ZNF614, RIGI, PPA2, NME1, C1orf198, MCM9, MICU1, GDNF, DAP, MRFAP1L1, IP6K2, ZNF22, FOXN3, PIDD1, CAPG, AKAP3, CYP4B1, RPN1, NCAPD2, CIAO1, ATG7, FBXO7, ACP6, MRO, PDE4A, HBQ1, RMI2, PANX1, POLR1E, PLSCR3, PHYH, RYBP, CYP24A1, ZNF132, TRMT10B, CCDC92, MTERF3, FRRS1, AKAP8L, MEPCE, RDH5, AIFM2, THOP1, HNRNPAB, SLAMF9, ANKEF1, RGS3, AKIP1, PRKCI, CLPTM1L, TLE6, NUDCD1, TMEM41B, NME7, ZFP57, POFUT2, CBS, FBH1, IGFBP7, LMBR1, ERO1A, LOXL2, CPEB4, MAEL, CSTF3, PLXDC2, JPH3, PPP2R5A, PMF1, MFN1, MED16, CETP, HDDC3, HSPA1B, GSDME, CIB2, CAMK1D, ZACN, FOXH1, TMEM107, CDC42SE1, BMAL1, CUEDC1, VPS13B, MRGPRF, AMACR, RABGAP1L, RIBC2, SURF1, MRPL19, CAV1, FBXO11, SLC31A2, RPAP1, IRF6, GNPDA1, MRPL43, CLGN, UROC1, BCAT1, KCNK12, PELP1, CAPN12, POLR2E, ASL, FLNB, UBXN11, EPSTI1, ATP1B3, ACADVL, KCNH1, IQCB1, HEG1, ATP5IF1, NMNAT3, MAD1L1, ATP6V0A2, NANOS2, CRIPT, ZSCAN31, KAT7, CHML, MORC3, GNPAT, NDOR1, C2CD5, WDR48, PYGO2, GNL2, HPF1, SRR, SETD1A, RPL12, ITIH5, CLEC16A, TEX14, PTPRG, PPP1R11, PRR4, MED8, RRN3, TUBB2B, RBPJ, LSM11, RNF144B, DDX1, DUSP4, PLD3, SP110, KLHL27, ST8SIA4, GBP3, WDR41, HMBOX1, LTC4S, ABCC3, ASB2, YIPF5, UHMK1, PMCH, CHEK2, TMEM106A, OR2AG1, PHTF1, DNTTIP2, KCNN1, TCP11, SPATA20, GIGYF1, ZXDC, NUDT2, RGSL1, CD22, ANGPTL6, CDKN2A, SPMIP4, SH3GL2, ZNF638, ITK, KIF16B, SULT4A1, LPGAT1, TACC2, RNF138, PGGHG, S100Z, MMUT, SERTAD4, LRRC8C, NUCB2, GPANK1, NDUFA10, OXA1L, DYNLRB2, MTCL2, PIGN, TSPAN3, ARV1, AGA, FOXP1, MSH5, CCDC174, PBX1, LINS1, TKT, OR10A3, ST3GAL3, GLP2R, NCAPG, SLC39A7, FAM50B, LST1, ACAD11, SLC9D1, WARS2, RTN4, EIF3J, METTL4, SCRN2, EIF5, NT5DC3, KIAA0513, DUS3L, TAF6, RCOR1, CCSER2, MBD1, OVGP1, NOM1, CPNE5, DNAJB2, TSPAN10, SPATC1L, SMPDL3B, HLA-B, MTPN, CDC7, PRCP, C3orf52, ATOSA, MCPH1, PPFIA1, SPI1, NAA35, PRDM16, SDAD1, PLGLB2, CIB3, TMEM50B, ZNF143, SOD2, SSR1, JAKMIP3, GPD1L, CHKA, SMURF2, TRIR, FBXO32, MTTP, RNF8, EDEM1, CCDC3, CHODL, BTBD2, TIMM17A, NDUFA9, PRTG, FAM13A, C10orf88, WHAMM, CCNE1, SCRT2, SUCNR1, SIRAL2, GLUL, VLDLR, CAMKMT, CPT2, TTC3, RAMP1, DHX36, MED6, CNOT9, POLR2J, UTRN, TRIB2, ERCC8, CACNA1G, PTGIS, ANP32A, ZBTB16, STRC, HCRTR2, PHPT1, B3GLCT, MKRN2, CDK5RAP2, HPS1, PCBP3, SLC37A2, HIBCH, ZNF516, PIMREG, FBXO28, TRIM44, MTHFD1L, MYEOV, TMC5, FAHD1, TMEM14C, DTNB, DCUN1D2, LYRM4, SLFNL1, MRPL21, SLFN5, APOLD1, IVD, PDCD2, SNRNP40, LMNTD2, PRIMA1, CCM2, CFL2, SERPINF1, RAB31, TMEM50A, STXBP2, FOXC1, P3H1, TMC4, TRMO, SLC17A2, DOK4, MASTL, CAST, HROB, UBE2O, UBE2V1, PIGQ, TAF1B, TAF13, DNHD1, ACP2, S100A10, LPA, FOXRED1, RBM43, TMPRSS2, PLAC8, SDHA, EIF5A, THAP6, IPO8, GOLGA4, DTNBP1, COLEC11, RHOU, TESK2, CA12, PKHD1L1, RPUSD4, ATP23, WSB2, SGK2, NEIL3, OR8U3, SLC71A1, HS2ST1, MIEF2, KIF1B, IGF2BP2, ZNF264, CEPT1
